Gene lists read by software from the paper's tables and supplementary files (Rummagene). Names were converted to human gene symbols, whatever the organism studied; row order is not kept.

Genes (27): SRGN CXCL1 FCGR3A CXCL5 CFB PTGS2 GBP5 CCL3 IL1B GDF15 IDO1 IL6 CEMIP GBP4 GBP3 MX1 FTH1 C1S HMOX1 MMP1 CXCL8 HSPA6 ADAMTS4 APOL1 TNFAIP6 CXCL2 FOSL2
Column: 12931_2025_Article_3191.nxml-Table_2-Transcriptomics

Genes (8): IDO1 CXCL5 CXCL1 CXCL2 IL6 CCL3 HSPA1A GDF15
Column: 12931_2025_Article_3191.nxml-Table_3-Name

Paper: PMC11966866
